Paper: PMC11094133 (part 1 of 2)
Source: Rummagene, which extracts columns of genes from supplementary tables. Genes are given as human symbols even where the study used another organism, and not in the table's order.

Column: 41418_2024_1285_MOESM2_ESM.xlsx-upregulated_m6A_peaks-Unnamed_7
Genes (2470): HLCS, NT5DC2, UCHL5, ABCB9, OSBP, BMPR1A, NUP107, BLTP3A, FBF1, CHD3, ATG7, FIBP, RAB33B, ZFP30, PROM2, RND1, ERN1, FAM193B, KLHL11, CD55, PGBD3, SYTL3, FUCA1, AGPAT5, ZNF837, WNT4, ZSCAN9, TRIM66, ENO2, AREG, TAF1A, TTC8, ABCA12, SLC2A14, PRCP, SKP2, CLBA1, TFRC, CC2D1B, AMMECR1L, BSN, CEP162, TSC22D2, C4orf36, IFIT1, XBP1, GPATCH2, LRRK1, SMARCC1, MXRA5, LPIN1, SGK1, SCAMP4, IL1A, THBS1, WFS1, PPP4R4, THBD, ORC5, CCP110, OSGEPL1, OSBPL10, NAV3, LTBP2, CCNF, SRC, INTS11, SRD5A1, ZNF627, GGA2, SEPTIN9, PLD1, PC, PISD, PLCG2, FERMT1, RAC2, FAT4, TRPS1, ZNF692, SAMD4A, ACY1, LPAR5, PTPRA, TUBB, ZNF710, USP43, RNF4, ADAMTS20, TRAIP, MARCHF1, HNRNPH1, PRRG2, SACK1D, CSNK1G3, ATG16L2, SFXN2, TMEFF1, KATNIP, KIAA1191, PIGO, BLOC1S6, ZNF619, ECT2, ZNF691, SCML1, U2AF1L4, TAGAP, KCNAB2, CNTROB, TOM1L2, RGPD1, TMCC2, TNRC6B, ABCB8, FOXD4L6, SLC8A1, ATG14, OSBPL6, LHPP, GPR156, SPCS1, FADS1, DMKN, PDLIM4, NSRP1, SLC25A33, FOXN3, TXNDC11, RFNG, ACAD10, TNFSF9, EIF4G1, IL17RD, ITFG2, MAX, XYLB, DOLPP1, CORO2B, KLLN, GALNT14, UTP14C, SPATA7, CDC42EP3, SERPINB1, KLF12, ZNF599, ALDH3B2, RIOX2, MPP7, TM4SF1, TRIOBP, GABRR1, MOK, BATF2, EEPD1, CENPA, OPRM1, PKNOX1, TENM2, THRB, TTK, PPIL6, ZFYVE28, BACH1, KIAA1958, PCDH1, CDH5, CIT, CARD8, CHAC1, IGFBP3, RUVBL1, ALG10B, SYTL1, ZNF516, E2F8, TMEM184B, ZNF217, ALOX12B, ADORA2A, TNS4, PI4KA, MGAT4A, FAM120C, DRC3, MIB1, KRT17, ETNK1, CSF1, C6orf47, GTSE1, SOHLH2, BMAL1, ZNF222, PLXNC1, MSH6, MED15, CAPRIN2, GNMT, CELSR2, SEC22C, PTP4A1, RPL37A, FGD3, ALG3, TMEM201, FUNDC2, ALG12, SCGB3A2, PRKCD, TGIF1, HSPD1, MXD1, PGP, GABPB1, CCDC81, LRR1, EGLN1, EPGN, ISG20L2, TERT, FOXD4L4, LRRC57, SCO2, PSMD11, DOK7, COL4A5, LRRC40, TRIM45, ARL2BP, PARD6B, SLC25A23, TFPI2, ANKMY1, CBX7, NEURL1B, RAB36, FAM219A, EIF2D, RMI1, UTP4, ZNF624, SQLE, ZNF346, HERPUD1, JADE1, SETD7, MACIR, TSC22D1, HDHD5, OTX1, GPR153, PRPH, FOXM1, NUCB2, STOML1, FIGN, VSIG10L, GJA1, IQCC, ATP7B, TRPV3, SH3BGRL2, GABRE, SHROOM1, GMIP, USP33, MYOF, RPL36A, CFLAR, CD2AP, CSPP1, MANBA, SLC25A28, TANC2, USPL1, FSTL3, LAGE3, TAP2, YES1, CLDN4, DGLUCY, SPMIP9, TREX1, SPRY2, TRIM34, EHF, DUSP1, LAT2, SLC6A11, KMT2D, PRKCA, MIPOL1, ZNF772, PARD6A, FBLN2, ZNF749, PIK3CD, KMT2E, DHRS1, JADE2, MTR, MAPKBP1, PLIN4, NQO2, ANXA8L1, SCRN3, ATP13A3, ULK1, RPA3, KBTBD7, SGPP1, BMAL2, HGH1, PLEKHA8, IQUB, EGR4, MAML1, PPM1E, TBL1X, IL1B, RDH5, FAM53B, YIF1B, CSRP1, KLF4, ZNF138, TMEM40, SRSF5, ARFGEF3, MAP3K1, KIAA1755, KIAA1328, DHX32, CEP126, TESMIN, PHC1, RIPK4, UQCC6, NADK, TXLNG, FYRD1, SELENOI, PLAGL2, SPC24, MEX3C, SLFN5, VANGL2, PEX14, ODF2, DLG5, MTOR, ABLIM3, SMAD2, ATP9A, SYNCRIP, CCDC88A, RABL6, NRM, LCA5, CACYBP, QRICH1, CABYR, ASNS, PXMP4, ZNF608, CNIH2, GNA12, HSPG2, DET1, ATXN7L1, DAG1, PRSS22, VPS13B, ZNF543, TRAK1, MAN2C1, ITPKB, FAM209A, ABCC10, XYLT1, CD274, ING5, CDCA7, PLXNB3, ROCK2, MN1, CEP290, DNAJB12, SGSH, POGK, UBN2, MYOM2, MICAL3, ZZZ3, RHOT1, DNAH1, NFE2, OPA3, PNKD, FANCA, ANXA11, MEGF6, ZFYVE9, PCMTD2, CEP85, CCN2, B4GALNT3, EFNA4, SLC9A8, YBX3, RPS4X, PTPN4, SPECC1, SERPINB2, SLC15A4, UBR4, PABPC4, VWA8, LRRC73, WDR59, DENND10, RANGAP1, MRPS6, ADGRL3, TRIM65, IKBIP, SLC16A9, COQ9, TRAF1, FAHD2A, TDP1, PRKDC, NGFR, RMDN1, XKR8, AFG2A, GPX8, FANK1, RASAL2, CNGB3, MTHFD1L, NFIC, PNPLA8, DNAJC27, ARHGAP23, RHOV, FBXO33, CDC14A, TNFAIP3, AKR1D1, BDP1, MCAM, NAA16, B3GNT4, PCCB, MTAP, PRH1, GBF1, PNRC2, KLHDC7A, NDFIP2, RPS6KA1, DYNLT1, KLF6, LMX1B, PSD3, IL20RB, TMPRSS9, SGO2, PANK1, THAP8, BIRC2, MLH1, GARRE1, RPGR, EPS15, URB2, SUMF2, DCAF4, CHST14, PMEL, CHCHD5, RBM24, RGPD4, NOCT, SPATA46, TBC1D4, NFS1, ELOVL7, ADAMTSL5, PRORP, MARCHF10, LOXL2, CABIN1, LRRC37A3, LRRC46, FAT2, PDE4D, MYH14, GYS1, NICN1, PHLDB2, CNTLN, OGFOD2, GAREM2, ZNF133, NET1, SLC25A38, RABIF, BCLAF3, ENTPD2, PLBD1, TBC1D22B, OPA1, MAN1B1, PPP2R5E, PHF19, ZNF266, MED13L, ACVR2B, SPTLC2, SPIN2A, FGGY, STC2, ANO2, SFMBT2, ILRUN, QTMAN, SWT1, EVI5L, TTC39B, TMEM171, CCRL2, PMPCB, PTPRM, LARP7, ARHGAP11A, TMEM116, ATF7, MAP4K4, TRIB2, SARS2, CREM, MICU2, KREMEN1, ITGB4, RIBC1, NOM1, FEN1, SERPINB13, DNAAF10, C2CD3, MUCL3, CEP83, ACADSB, LYRM1, YJU2B, ERCC1, PANK4, MCM8, HELZ2, GIGYF1, PFKM, SEMA3C, DTX3, RHOB, MMP2, TENM3, SOS2, CBLB, BTG2, CDV3, HSPA8, PHF13, ARMC9, SFR1, LRRFIP1, APH1B, TM2D2, TRH, SRRM1, F2RL2, CEP128, NAGS, EHBP1, CLCN5, IQCH, DUSP6, NPIPB15, ACSF3, SLC39A11, XKR6, IL15RA, CST3, MKI67, KLHL36, PML, SNX5, NR4A2, TAF4, PTK7, SP100, KGD4, INVS, CCDC66, PLEKHH1, MYH11, STK16, KCTD21, ENKD1, SUB1, CHKA, HOMER2, ATG10, TOM1L1, PFKFB4, MCMBP, ERO1A, FAM193A, TMEM52, AP4E1, DOCK9, RIN3, VPS13A, GALNT18, CEP89, EGFR, ALPK3, TRERF1, SNRPD2, SYT5, BRCA2, NCOR2, LSM6, EPB41, SFN, ANKRD27, DLX2, RFESD, ZNF25, POTEE, PHTF2, TTLL3, CLCN6, COX20, CDYL, GNAI2, LGR4, LUC7L2, PLEKHM3, CEP70, POC1A, FAM76A, KLF3, CNNM4, SH3TC1, PRDM11, POMK, ABRAXAS2, LDLRAD3, STEAP1, GCC2, KLHL5, SCARB1, ASPM, KPNA3, SLC45A4, CD99L2, ADM5, MICAL2, GNPDA2, PALLD, FAS, RPAP1, ANKRD29, SBF1, KIF1B, PSRC1, TYK2, PIM1, ZNF142, IRF5, ASTE1, PIERCE1, WDR7, RIN2, ACKR5, NFE2L1, NAT10, RNF43, P4HTM, RAB3A, EPC1, SNAI2, PXK, EGR2, HNRNPA0, ACHE, MTA3, ZFAT, CTIF, NCAPG, APOA5, HAP1, MUC6, C1orf159, BRD8, NAGA, DERL3, SMAD1, ATP2C2, FOSL2, CAMKK2, MRPL30, DIABLO, DNAJC18, ELAVL2, POU5F2, STK24, TSEN34, KIF20B, HSH2D, HMBOX1, INPP5J, PRDM10, KCMF1, MED12, WWC2, TNC, KIF14, GABRQ, DTX2, MID1, CAMTA1, BMS1, ZNF587, GAA, VAV3, HMG20A, ZNF230, AMER1, SKIDA1, KPNA5, APOBEC3F, OSTM1, NEK8, GEMIN5, TRIM2, CCPG1, MAGIX, PLCG1, ZNF185, SERPINB8, LNPK, ADAMTS6, SPECC1L, ZNF431, CAAP1, TMEM154, PHYHIP, TMTC2, ZCWPW2, WDR35, TRIM29, PDCD1LG2, MACO1, GREB1L, OAS3, MFN2, CABLES2, PDE4DIP, TRIML2, SIK1, PIMREG, DFFB, RBM38, TPT1, MYRF, PPRC1, HOXA1, TBX2, PTPRJ, TAF4B, PPP1R3B, ACAP2, LIN7B, CMTR2, KIF5C, NUDT12, HESX1, TMED1, PLXDC2, AFG3L2, AKAP6, TECPR1, TMC5, HNRNPUL1, HDAC3, ENAM, PGRMC2, NFU1, HSD11B1L, SOS1, ANKRD50, ARMH3, RSU1, CATSPER1, SACK1B, HDAC7, UNKL, MOB1A, C3, PPP2R5C, UQCRC2, ETS2, PDE4A, AMPD3, MARK3, VIPR1, PTBP3, ZDHHC16, SMIM2, GABPB2, RNF31, NEDD4L, SH2D3C, PTPRB, LYLDT1, NR2F2, DSEL, COL4A2, HSDL1, MRTFB, RALGAPA2, S100PBP, CPA4, MED16, FMNL2, B3GALT5, INAVA, TRAF7, PALM2AKAP2, CASKIN1, AHCTF1, TUBB6, CSTPP1, SMIM24, LRRC23, MBP, MORN3, MYC, ARSJ, SOCS3, GPRC5A, SSH2, GLCCI1, RNF185, CD276, ZC3H3, OLFML2A, EIF3A, PTPDC1, DISP1, MYO1H, ZNF473, ARID1A, DUSP14, GRK6, WASHC2A, FDPS, IDI1, FBXL16, CAPN15, AKAP11, NUAK2, SPATA17, OMA1, ZSCAN30, TNPO2, TVP23B, PFKFB3, ARHGEF3, CEP55, FBXW11, NIPA1, KIF16B, RBMS2, TINAGL1, AXIN1, CEP164, THEM6, DSCC1, CKMT1A, HECTD3, MCM10, PTPRE, SH3RF2, POM121C, DOCK5, CLMB, NFX1, NELL2, POLR2J2, AREL1, SNX30, CCDC22, TCAF1, GJB3, FBLN1, FAM227A, RAPGEF5, SMAP1, KIF9, FAM220A, PLGRKT, SPDL1, TMEM117, TTC6, NR4A3, ALDH3B1, ZNF616, USP1, SDCCAG8, C5orf34, KANSL1L, PUDP, PLCD3, HYLS1, CRY1, EML6, PHLPP2, CCDC25, NECTIN1, WWC1, TROAP, BBOF1, SPRTN, ADPGK, CYP1B1, SYCE1L, OSBPL11, MASTL, MAP3K6, ELFN2, ZHX2, ERICH2, SPSB1, LRP2BP, ZC3H14, HIVEP1, GPT2, TRIM25, COG7, LURAP1L, PCYOX1L, IKZF2, ZNF518A, ICOSLG, FBXO42, PARP10, OSBPL2, ANKRD33B, CEP57L1, HIC1, ACER2, PDPR, FBXO38, HERPUD2, CWF19L2, AP1B1, TACSTD2, ARFGEF1, STK17B, CAPS, DUSP5, SPDYE6, NPM3, FNTB, ILDR1, THSD4, CSAD, LAMA5, CTNNB1, NRF1, PTPN13, HIPK2, UNK, ELF1, SCARB2, MAP3K13, FAABTP, TP53, CENPL, ANAPC1, TRAPPC9, CEP78, MADD, NFATC3, FXR1, ZNF865, TRIT1, SPINK5, APCDD1L, TIMM8A, FASN, EVL, PSMD6, TMEM120B, ATF5, DDHD1, ELK1, ZNF485, SLC66A1, BBIP1, NUF2, ESCO2, LYPLAL1, SDC3, SLC22A23, BTN3A3, BUB1B, FILIP1L, QTGAL, CDCA3, ZSWIM4, KLHL28, POTEF, SPRY4, TNRC6A, SLIT2, NOMO2, ZNF517, KITLG, SSR2, CENPN, PTPRS, CIB1, HP1BP3, AFAP1, PLXNA1, VPS37B, TACC2, DRAM1, LRP5, COG3, PRMT9, SEMA4D, FHDC1, FAM13A, PGM2, POLA1, ADGRA2, RARG, SPG7, SULT2B1, GALT, WHRN, MPHOSPH9, FOS, CNOT3, NGF, GOLGA6L9, CASP8, ZNF527, ZFP36, ATG16L1, GAB2, KLK5, SIPA1, RASA1, CBFA2T2, AVPR2, TFCP2L1, DDX31, ZNF74, FZD6, NSD1, NXN, BCOR, SLC7A5, TBC1D8B, ELF4, PSMD4, BAIAP2, INTS6L, HAUS8, KDM5B, PANX2, IMPACT, LRPPRC, RGS3, ADGRA3, SNX16, SHOC2, TMEM223, ZNF687, MEAK7, FOXP1, PLXNA2, CANT1, FSD1L, AGRN, RHBDF2, INCENP, MAP3K9, VCP, ATP5PF, KIF1C, SCARF2, CREBZF, NBEAL2, PTHLH, ZFP37, NTN4, RPL22, RC3H1, MITF, EGR3, ZFR, INSR, CLCN2, TALDO1, CCDC134, ZBTB39, SLC60A1, SRGAP3, OPLAH, PIK3C2G, ETFDH, DMGDH, CASK, AMOTL2, SLC66A3, F2RL1, NFIA, FOXRED2, ATP6V1D, BTN3A1, OXSR1, PDPN, GCNT1, LYPD3, NUMBL, STIL, EVC, BCL2, GRHL2, CEP68, TULP3, ZNF678, CHRNA7, SIDT1, TSPAN13, SEPHS2, USP32, PCDHGA9, PLEKHA7, RABEPK, LATS2, ACSM6, TMEM256, ZNF7, NEMP2, CTPS1, ENDOD1, CRTAP, MINAR1, CAPS2, DICER1, P2RX4, IGFBP6, ZFP69, EPN2, PROSER3, AMIGO1, ITPR1, ADAT2, CEP152, ARL2, HELZ, WNK4, PDE7A, TIPRL, CORT, CXCR6, CRKL, NBPF12, TPPP, SPEN, EEFSEC, PTCD1, CHD7, TRAF5, VMO1, UBAP2, NINL, TGM2, BCL7A, RPIA, LRP1, TBC1D20, TP53BP1, RPL36, HES1, RTKN2, MPV17, ARID1B, SPHK2, NHSL1, USP13, NBR1, PLXND1, TDRKH, ANKDD1A, EPHA1, WDR19, AHCYL1, B4GALT7, GAREM1, PIGG, CHD9, CNEP1R1, PTPRH, RPL31, NAA38, ARHGAP4, KIF18B, CCNJL, TCOF1, GRAMD1A, CDK17, ADRB2, VDAC3, PTGS2, TMCC3, LTBP1, XPNPEP3, FARP1, SLC23A2, DRD1, MTHFR, CTTN, BTBD2, OLFML1, MUC1, SYT14, SKA3, MRPL16, NRG1, ARHGAP26, GTF2B, LRCH3, NUP160, ACER3, MFSD11, E2F3, PTGFRN, FHOD3, WRAP73, OR51I2, KIF18A, DHRS12, KCP, MKLN1, POTEJ, LRRC20, LDHB, SLCO1B3, LANCL2, SIAE, CDK1, MCEE, FADS3, CPEB3, SLF2, DEDD, TNPO1, DNAAF1, KLK9, IFT27, CYB5R5, NSDHL, SP1, TFAP2C, FHIP1A, TMEM217, CHN1, CRYBG2, ERCC8, KATNBL1, PCLO, NCOA7, TMC7, RWDD2B, NSUN2, CHD6, LURAP1, ADAM20, ZRANB3, STX5, CPNE1, LPIN2, KIF15, ALDH16A1, SLC29A2, TMEM170A, AK2, GLIS3, DMXL2, CAMKMT, USP5, SIRT5, NRP1, GRIN2A, INTS6, MRGPRX2, CSNK1E, TMEM35B, RCC1, KLF2, STK17A, ASB14, PARVB, TRMT10A, CSNK1D, MED9, TOP1MT, PLPPR3, SLC16A6, SEC63, ST3GAL3, TOP3B, TASOR, ADAMTS16, PPP3CB, USP22, NUP153, USP20, FRYL, PROSER1, KANSL1, DDAH2, RHOQ, SPOUT1, H2AC17, CLNS1A, SLC12A4, MYBL1, SUN1, CD82, PAN3, ARHGAP18, DLL4, BCAS1, SLC35A5, GLIPR1L2, CSDE1, CENPF, TUBB2B, SMIM20, ZMAT3, TIPE1, MMP17, ADARB1, RCOR1, HNRNPDL, RUMY4, ITGB5, CHSY1, SENP7, USP34, KLF15, AMIGO3, ELP5, MED26, ODAD4, ST3GAL2, ZBTB42, ABCG4, IL6, SIAH1, KLHDC2, RAB6B, ANXA8, BLTP3B, TMEM182, NEDD4, CDKN1A, CKAP5, SEMA4A, BAZ2B, CORO7, UBE2J1, FANCM, SLC38A12, MAP2K5, BUB3, HSPA4L, RAP1GDS1, ALOXE3, DMWD, TIAM2, NQO1, LPAR2, LCOR, PKN3, DMBT1, ACBD4, PKD2, C6orf89, C18orf54, PLXNA3, IGSF9, FAM170A, RAD54B, TERF2, TMEM14C, FANCC, SLC7A7, COL4A6, ARB2A, USP42, CENPE, CDK6, PNPLA4, MYL6B, SYNGAP1, COX6B2, KIAA1217, TTBK2, TMPRSS13, ADCY3, DDB2, STARD5, ADCY9, ASAH1, GRAMD4, ZNF799, STAT6, IFT140, FAM168B, CYTH3, PTPN21, STAC3, INSIG1, PKP2, MANEA, FARS2, CYB561A3, GGT1, MAP1B, C21orf91, SEC23IP, CLSTN3, ZNF438, RBM47, SH3BGR, LARP1B, MBNL1, GSG1L2, HROB, ZFP1, ZNF30, HPCA, CSNK2A3, NHS, YJU2, USP38, MARCHF5, B4GALNT1, GLI3, MAP3K8, DOCK1, COBLL1, CCDC40, C19orf12, NEDD9, PLCH2, ASB13, ZNF57, TRDMT1, ACLY, SLC28A3, CCDC167, TFDP2, RAP1A, USB1, ALS2CL, KHNYN, KIAA0513, OSBP2, ZNF248, ARSK, PAPLN, SUGP2, ARHGEF1, RPL9, SLC7A1, FICD, CES3, TIRAP, PLEKHB1, STMP1, ZNRF1, CGB8, LAD1, CCDC85C, LCN2, SAP30, LMBR1, ANKRD31, DRC10, BMP4, RAB30, SORCS2, CD81, THAP10, TMEM131, MTSS1, EFNB2, LRRC59, PORCN, SEL1L3, UBA5, KHSRP, ZFHX2, TBC1D5, TRIM11, AHRR, CASKIN2, TUBA4A, HS3ST1, IMPDH1, FAM86B1, HERC3, MSMO1, C2orf69, FAM234A, FAM43A, KIF3C, ESRP1, MAT2A, SCAF8, GNG12, H2BC12, CDCA4, CCNQ, RNFT2, SMPDL3B, EGR1, ZNF584, RFX2, PCSK6, GPCPD1, OXTR, CLEC16A, TCEA3, DRAM2, MRAS, KCTD5, MOB3A, CCDC88C, MED14, GSDMD, TRPM6, POGLUT3, DEPDC1, NDRG1, NAXD, DIPK1B, H2BC21, SAPCD2, ANKRD11, CSRNP1, RHOD, FLVCR1, PABIR3, PABPC1L, DDX59, MEIS2, AGPAT4, PGLS, ENG, PPP6R2, BANK1, TMT1A, BMERB1, FAM135A, LDHAL6B, TMEM181, CHTF8, CCER2, NOS1AP, PRRG4, CCDC171, GJA3, TIGD4, EPG5, SOX9, CCDC136, DELE1, PHF3, ABCF2, ANKRD13D, EHMT1, BNC2, CLN6, THNSL1, UMAD1, ATF7IP2, RASGEF1A, LRRD1, RGS10, C1QTNF6, NDE1, GET1, CEP192, ST3GAL1, CKB, TDRD7, NSD2, PRPSAP2, NISCH, KHK, DOCK3, NFYC, SMU1, CDKN2C, RAD51B, FAM171A1, SMOX, TMEM41B, GALNT6, TOP2A, ABCA7, PEMT, TMED2, NKD1, NIPSNAP2, SPARCL1, CAMSAP1, FLG, PIAS2, NECTIN4, TYSND1, CDCA7L, EEF2K, MBD5, ZXDC, STS, AGO4, TUBA1A, DNAAF19, NUFIP1, ST7L, ZGRF1, GSTZ1, STOX2, TFG, INF2, SRGAP2C, HAS3, BCAN, JKAMP, NRARP, NFKBIZ, IL4R, MEGF8, FANCE, KLHL29, KANK1, SOX7, STXBP1, USP37, TRAF3IP2, PARVA, CCNB1, ZFP90, LPAR6, POTEI, TUBA1C, PACSIN3, PRMT2IP, ARVCF, SNX29, H4C16, TMCC1, RPTOR, PARP4, GNAL, CMYA5, WNT3, ZC3H13, NCOA2, PPARA, PPP2R3B, ERFE, PRRT3, AKAP8, D2HGDH, INPP4A, GATA2, KIAA1549, HIBADH, CAMK2N1, HAPLN2, TNRC6C, ARHGEF10, CTNS, ADPRHL1, ID2, ZC2HC1C, RAD52, GSTCD, ZCCHC7, E2F7, BTBD8, SLC25A27, TMEM139, SLC43A2, LBH, MRPL22, ZC2HC1A, ARHGAP32, WNT2B, ESYT2, C5AR1, WASF1, ZBTB46, NDOR1, TMEM63B, PARG, RIMKLB, MAPK6, SLC2A12, NAV1, RDH16, FYTTD1, OSMR, FBXO10, RAPGEF6, PDGFC, CDC42BPG, NF1, STAM2, PSCA, LAS1L, ADGRG1, ASB3, NOLC1, KDM6B, MSL1, NUDT17, NCK2, DGCR6, PLLP, EPAS1, STRN, BAG5, PLK4, ATP11A, KAT6B, TOR2A, HAUS5, SLC1A3, LRIG3, EML2, STK36, POLD2, DDIT4, PRKCQ, PCK2, SSH1, FZD1, SOWAHB, UPF1, FSIP2, SLC26A2, SAA2, ZNF257, GUCD1, RUSC2, CYTH1, ZNF763, UBE2C, MDN1, PHF2, EFCAB7, PAOX, RPS8, TMEM106B, FAT1, GJB2, MVB12B, FBXO44, FIGNL1, SPDEF, ATG4B, FZD3, ADM2, LMLN, TPRA1, PCDHA5, THADA, RHBDF1, RAD54L, ZMYND8, KLHL15, MORN1, RPS6KC1, BCO2, ATP5MC2, ZBTB25, FNDC7, ECE1, CENPI, UTP25, OGDH, CELSR3, ZFP36L2, ZNF219, PATZ1, TSPAN5, ERMAP, AKNA, ZNF770, MPI, SPATA33, HAVCR2, TICRR, PPM1F, SOWAHC, ADGRG6, NOPCHAP1, PYCR1, PROX2, ATP6V0A1, P2RY6, IFIT3, ST6GALNAC5, TRIP13, MED25, ANKFY1, TRIB1, CDK5RAP3, G2E3, LETM2, BCL3, CNKSR1, DNAJB9, ADPRM, MAP6D1, MEF2A, PRPS2, TIMELESS, MADCAM1, OTUD7A, SEMA3E, CTAGE9, ZNF212, BDH1, CFAP298, RSRC2, PPP2R2A, ZDHHC24, APBB2, TMEM51, ZCCHC8, PKHD1, PHACTR2, KNL1, PSTPIP2, STN1, GPBAR1, BDKRB1, TEX2, REEP2, ZFY, HYCC2, PCNX1, TLCD3A, TENM4, BMF, TNS2, UBE2R2, ZHX3, ALPK1, DNHD1, ERI1, ALAS1, WDR25, TTI1, PLK3, DZIP3, CCDC87, NDUFA8, AMN1, TUBG1, TEDDM1, TEDC2, TNKS, FECH, CKMT1B, FDXACB1, GRAPL, TOX2, GID4, CFAP184, PPP6R3, HMGCR, NUBPL, MNX1, CEP295, HOOK3, WBP2, H6PD, LRATD2, RNF40, HIP1R, SIPA1L1, AMH, SRRT, SAYSD1, RNF135, FMR1, PCGF3, DENND3, PPFIBP1, SCLT1, OASL, CD163L1, ARHGEF6, THAP2, ANLN, BRAT1, BRD3, GRK4, BRSK2, POU2F1, KRT16, ALPP, KIF24, CD200R1, NEXN, CFAP69, MEMO1, CLTC, MAGEE1, B3GLCT, TBCD, TM9SF4, CACHD1, KLHL17, DST, ANKRD9, C1QTNF3, ZNF839, RAP1GAP2, PHF21B, PIGA, PTDSS2, TMEM187, SKIL, BUB1, EXOC2, NCOA5, NPIPA7, TTC9, VDR, PLCB3, PI4K2A, AARSD1, TCTN1, IPPK, THAP9, EXD3, DNAJB1, CENPK, VLDLR, RXFP4, PLK1, PCNX2, CDK7, NEBL, SYNE2, CFAP97, CDC25C, CCDC154, OTUB2, ARFIP2, DUSP19, R3HDM1, HDAC4, EGFLAM, PIGU, UAP1, TNFAIP1, NAV2, GATAD2A, MYO10, PLEKHG4B, RBM44, MAB21L4, METRNL, ARRDC3, TTLL11, TMEM178A, TBC1D16, ZNF124, RRN3, RASSF5, FBXW7, ARHGAP27, RILPL1, ARHGEF17, GTF3C5, MAPK14, SLC6A9, TMEM39B, IMMT, PRDM2, SEC61A2, CEP350, AGBL2, MYADML2, ZIC5, PRAG1, LRRC8E, UBE2O, DNAJC6, PPARD, MZT1, MMP16, P2RX5, PDE8A, LINS1, PARP3, ZBTB17, CLP1, BCL11A, ANK3, MYCL, RHNO1, CKMT2, EPB41L5, ZBTB37, SREK1IP1, ZNRF3, FBXL2, PCDHB14, MRAP, CDK18, PAX9, POU2F2, TCAF2, PIK3C2A, MSL3, RNF166, CDK11A, RAD17, NOP16, EVI2A, BTBD9, ATP6V0A2, PRKCH, DFFA, HYAL1, GALNT1, RBM4, SEC14L2, PCLAF, TCF4, DUSP4, NR3C1, ERP27, TTC23, TP53BP2, SCARA3, HEXD, HMGA2, ACOT7, SRSF11, AGO2, ANKRD12, COL1A1, ANTXR1, H2AX, AVPI1, DLC1, NDUFS2, MCTP2, MAML3, CSF1R, EMSY, DRC8, PHKA1, HEATR6, CHMP7, GREB1, FUT8, PRNP, EXOC6, GATAD1, SUN2, STRAP, SOX13, ZNF544, IQSEC1, SEMA4F, KIF23, LAPTM4A, ZFHX4, AMN, ERAP2, CREB3L2, ANG, WDR27, TP53INP1, CDKN3, DENND5B, CXCL2, CCSAP, PCDHA2, NME1-NME2, DDIAS, AP1G1, OXSM, RPS24, SUFU, SERPINH1, RCAN1, GPHN, GRTP1, ST3GAL5, DENND6A, ARHGAP5, ARHGEF37, ADORA2B, HSPB6, NUDT18, ZNF449, LIMCH1, EDEM2, ANKRD37, HSPB8, MINDY4, ARHGEF5, CGB7, PCBD2, DCTN1, L3HYPDH, CDK12, MTRFR, UPF2, MPHOSPH8, ZNF699, TMEM68, SDS, VPS35L, IFT88, ANKRD54, RBP5, MED8, POMT2, PSD4, ARID4A, PIK3R1, PHKG2, KCNQ5, CRTC3, MTERF2, PPM1K, RGL1, SGMS2, SPG11, CEBPA, MARCHF8, DENND5A, ACACA, INPP5F, ADI1, ALG6, SLC25A19, IER3, U2SURP, DUSP10, RPS3A, EFHD2, PADI1, ZNF250, AGK, FBXO31, USP49, SRGAP1, EIF2B5, NAP1L4, LIMK1, SP5, PCDHGA10, IFT70A, ALG9, LGI4, TMEM63A, C1orf226, MYO9A, CSRNP3, CENPH, SNRNP48, TMPO, AIRIM, INO80D, IRAK4, NRSN2, FAM234B, PHF6, CREB5, ATAD5, DNMBP, ZNF101, HPF1, MST1R, HARS1, RAVER1, CIRBP, TCAIM, CKAP2L, MON1B, ANKRD49, NAIP, ASPRV1, SLC8B1, PIK3C2B, RBMS3, PLAT, SMAD3, ZNF236, SH3PXD2B, WRN, SLC49A4, CDKN2D, SEPTIN7, GRK3, CCDC80, FGFR2, TARS1, LYSMD4, MUC16, ITPK1, SFSWAP, RNF44, LSAMP, CPSF7, PHF20, SIK3, SEC24B, FAM25A, POU6F1, WDR62, CLASP1, NKPD1, WAPL, DLX1, RNASE7, MAGEA4, TRPM2, ATP5PB, MMP24, RGS12, TMEM221, ABAT, TBC1D1, PDXK, CACNB3, MIF4GD, PTBP1, HOXC13, TMPRSS4, ZC3H7B, PER1, ADAMTS1, UBAP2L, SLC5A6, SMAD7, HRNR, TRIQK, PLA2G6, LTBP4, IL1RAP, MAML2, RFT1, MAP1A, EXOC5, ZC3H6, ZSCAN22, NLGN2, C19orf73, HBEGF, CDCA8, RSKR, DDRGK1, COL17A1, ZCCHC2, LRRC37A, MSH3, BICD1, HEG1, COPS3, INTS5, FBXO5, LMTK2, HERC1, ZFPM1, FRMD4A, SMIM1, FAM107B, CHEK2, SRSF4, FOXQ1, JAGN1, AZI2, PAICS, ARHGEF18, BRPF1, FCHSD1, MTBP, STAT1, ACTBL2, B4GALT5, SPTBN2, AFG1L, TMEM177, TLN2, PPFIBP2, SCAI, KCNQ2, CABLES1, TRIM3, RBM34, USP3, RALGPS2, PHF11, CCDC85B, ZNF512B, EPB41L4B, GPR19, BMP2K, LDLR, IER5L, BDKRB2, PHLPP1, CIMAP1C, KIF13B, COQ8A, NAPRT, MRC2, TLE1, FAM149B1, ZNF165, LITAF, SGMS1, APLF, KDM7A, TMEM97, KCNB1, EXOC3L1, FKRP, KMT5A, MGST3, SMIM5, RAPH1, HAUS3, NME6, MARF1, DAZAP2, ZNF585B, TMED8, PARP11, PCNX4, ZNF488, NUAK1, FYCO1, SORBS2, ATP2B4, EID2B, NFIB, RALGAPA1, GALNT3, ERCC6L, RELL1, DCP1A, ROCK1, TXNDC12, TMEM135, RDX, RELA, CCNDBP1, ZNF613, SLC9A1, RP1L1, KMT5C, PTPN18, ONECUT2, LIAT1, CAMKK1, HSD11B2, CNTRL, MTMR2, CPAP, CAT, EPS8L1, IWS1, NR4A1, TIPARP, TMEM175, PTK6, KIF13A, ATP5F1B, C2orf81, DTNBP1, GPR161, PAQR8, ZNF180, DNAAF9, DLG4, TMEM183A, SSPN, SERPINE1, NOD1, GARIN4, CA5B, TVP23C, MAP3K20, TGM1, KLHL7, HMOX1, SEPTIN1, ESPL1, RPL27, TRAPPC10, STON2, CNOT2, SLC3A2, RETSAT, STK32A, CD14, CACNG4, COQ2, CREG2, AKIP1, TMEM247, HJURP, ARL17A, TMEM109, MSI2, FOSB, WDFY2, MAP3K14, MKKS, KLF11, IL11, PYCR3, MYORG, ANK2, SASS6, SEC16A, HOMEZ, ASAP1, CUL7
